Paper: PMC11434362
Source: Rummagene, which extracts columns of genes from supplementary tables. Genes are given as human symbols even where the study used another organism, and not in the table's order.

Column: molecules-29-04382.nxml-Table_1-Atom
Genes (6): C5, C6, C3, C2, C7, C4A
